Paper: PMC9470302
Gene lists read by software from the paper's tables and supplementary files (Rummagene). Names were converted to human gene symbols, whatever the organism studied; row order is not kept.

Column: BMRI2022-6962056.nxml--Gene
Caption: on the articulation status of prognostic qualities and their related coefficients (P < 0.05, **Table 1**)  Characterization of LUSC metabolic genes and coefficient of riskADCY7ALDH3B1CHIACYP2C18ENTPD6GGCTHPRT1PLA2G1BPTGIS
Genes (9): CHIA, ENTPD6, ADCY7, PLA2G1B, GGCT, CYP2C18, PTGIS, ALDH3B1, HPRT1

Column: 6962056.f1.txt--G
Caption: Supplement 1: metabolism-related genes in lung squamous cell carcinoma  Click here for additional data file
Genes (931): AMY2B, CES2, ENTPD8, GCDH, POLD4, GSTM1, NME5, PCYT1B, CHST12, GPAT4, COX15, ITPA, NNMT, GMPR2, ACSL4, PDE6A, HPRT1, GLO1, PDE2A, OPLAH, HNMT, GUCY2C, ACYP1, AFMID, B4GALT6, ACER3, GSR, GLS2, GSTO1, MPST, RDH16, ACSM3, ADCY4, SRR, POLR2F, NME7, GPX1, POLR2A, ASAH2, CYP26C1, PAPSS1, PYGB, PLPP3, LPL, FTH1, GLS, PIK3CD, BST1, UROC1, CYP2C19, POLR2L, FLAD1, KMO, PLPP1, CPT1A, SRM, NUDT9, POLR1B, ADH1A, AMDHD2, LDHD, RDH5, POLR2J, P4HA2, ME2, B4GALT2, SUCLG1, PIP4K2A, POLR2E, PEMT, NMRK1, INPP1, PRPS1, POLR2H, PRODH2, PLA2G12A, ADCY2, PAFAH1B3, SPTLC1, PIK3CA, PIP4K2B, CYP2D6, CHPT1, GUCY2F, ASAH1, PDE11A, AMPD1, KDSR, CA3, GLYCTK, TPH2, ACP1, TBXAS1, UGT2B4, PLA2G12B, ACP5, DHRS3, SARDH, GUSB, BUD23, GSTM2, CYP2E1, ACADVL, GFPT2, PNLIPRP2, GSTA1, BCO1, ADCY10, PI4KB, PLCE1, GBA1, ISYNA1, CYP26B1, SPHK2, PLCD3, GUCY1B1, JMJD7-PLA2G4B, INPP5K, AHCYL1, CYP26A1, CYP2C9, TYMS, SGPP2, TKFC, HEXB, MTMR7, AMPD2, NME1-NME2, NME2, MGLL, CHIA, PDE9A, LALBA, CPT2, PCCA, ALOX15B, LCLAT1, INPP5E, ALAS1, AMD1, PDE3A, DGKE, NME6, ALDH6A1, MTHFD1, POLR2J3, PFKFB1, KYNU, GPX7, MMUT, ACAA2, UPRT, CDS1, POLR3B, PTGES, GPAT3, GFPT1, B4GALT1, G6PC2, CA5B, MDH1, CYP4A22, ACADM, MTMR1, OGDH, PC, GPAM, PLCD4, HAAO, NT5C1B, NMNAT1, HDC, FBP2, ENTPD5, CD38, POLE3, CKMT1A, PNPLA4, ENOPH1, UMPS, NOS2, PFKM, CA13, ALDOC, CA5A, PTDSS1, NAA80, DGAT1, CAD, POLR2K, PSPH, LDHAL6B, PIP5K1A, PDE1B, CHKB, IPMK, ITPK1, IPPK, INPP5J, PAFAH1B1, MTHFD1L, RDH8, PDE7B, CPS1, ENPP3, EARS2, SULT1A1, AADAT, LRAT, PLA2G1B, MCEE, POLR1E, PFKFB2, NUDT12, POLA1, HMOX2, UPB1, PYCR2, NME4, GSTA5, AKR1C2, NME3, EHHADH, DGAT2, GNPDA1, CYP4F2, SAT1, AMPD3, ENTPD2, POLE, HPGDS, IL4I1, MTMR6, AOC2, GPI, HMOX1, GMDS, LDHB, HADHB, ADA, PRDX6, PGP, ENPP2, MTMR2, OXCT1, UPP2, CES5A, UROD, ARSA, PRUNE1, GPX6, UAP1, GAD2, PAH, NT5M, ADSL, CTH, CP, HMGCL, PGD, ALDH1A2, RRM2B, GYS2, POLR2C, AKR1A1, LCAT, ALDH3A1, CA12, PIK3C3, GSTM5, HMGCS1, SYNJ2, CYP2C8, DGKQ, GSTM3, HAO1, SUOX, MBOAT2, PDE5A, MIF, XDH, SMS, EPHX1, ME1, UGT2A1, IDH1, PGM3, GPD1, AK7, POLR2G, CKM, CA2, GAMT, CAT, CA4, GLUD1, PIK3C2A, PTGS1, GGCT, GAD1, PIKFYVE, ACSM4, ADCY8, PGS1, PAICS, GLB1, PGM2, GCLC, DMGDH, PTDSS2, UGT1A4, LPCAT4, RPE65, ACSL3, CYP2C18, PLCZ1, ALDH7A1, AKR1C1, GUCY1A1, NUDT5, UGT2B7, CA6, NT5C2, MTAP, ACACA, HAGH, POLR1D, IMPDH1, PYCR3, NANS, ADPRM, DHRS4L2, DGKG, PPOX, PLA2G4E, ACSS3, ALOX12B, UCK2, PMM1, NPR2, CES1, NADSYN1, DAO, PYGL, GGT7, NT5C, AMY2A, GPX4, MAT1A, ACMSD, HPD, AGPS, ITPKB, ADH6, AGK, GLA, ADI1, DPYD, AK1, AACS, PRODH, PNPLA3, CYP2A13, ALLC, CA1, NEU3, DTYMK, TYR, PLD2, NAT2, COX10, ALAS2, DGKD, CPOX, GDA, MTHFD2, UGCG, UGT2B17, FTCD, PTEN, POLR2D, UGT2B15, PIP4K2C, AGPAT3, GNE, DUT, PLPP2, DCK, PTGES2, ACSM5, ETNK1, PYCR1, CDS2, GRHPR, NT5C1A, CYP1A1, GUCY2D, WARS2, CYP2S1, DGKB, TXNDC12, ALDH1A3, ALDOA, OXCT2, ASL, CYP2B6, PNPT1, PLA2G2E, AGPAT1, ASNS, PLA2G2C, ALDH4A1, AMDHD1, MAOB, GPT2, POLD1, SHMT1, CHST11, DCT, PCYT2, GMPPB, BAAT, FMO1, PDE1A, SUCLA2, FHIT, MBOAT1, SORD, AGXT, PNLIP, NEU1, PLA2G15, LYPLA2, POLR3A, GUCY1A2, SMPD1, RFK, P4HA3, BLVRB, LIPG, MAT2A, GANC, TPH1, PIPOX, PHPT1, TDO2, CANT1, DLAT, DGKH, CKB, INPP5A, GSTP1, GSTZ1, UCK1, NME1, CTPS2, ACP2, CYP1A2, DEGS2, BDH1, PLD1, RDH10, LPCAT1, ACOX1, DNMT3L, PRPS1L1, MTHFD2L, OCRL, PHGDH, ECI1, ACADSB, PDE1C, GAA, SPHK1, HADHA, NNT, PLCG1, GSTM4, PLA2G2F, SAT2, PDE8A, LIPF, CNDP1, GAL3ST1, TPO, NAMPT, AHCYL2, SUCLG2, POLR1A, PFKL, L2HGDH, AGPAT2, PDE7A, PDE4A, ACAT1, PDE6C, NMNAT2, GMPS, ADO, PDE6D, CBR1, TRMT11, PTGDS, CYP4F3, LDHC, INPPL1, PAPSS2, LCMT1, NIT2, ENTPD3, INPP5B, ACOX3, ALDH3A2, ARG1, AKR1C3, FMO3, CERK, UGT1A9, ETNK2, BHMT, AANAT, OGDHL, CDIPT, LDHAL6A, CMPK1, PDHA2, GLDC, CA8, PRPS2, DDC, PLA2G10, ACACB, POLR2J2, DDO, FMO2, DHODH, FMO4, INMT, NOS1, RRM2, UGT1A7, PSAT1, NAGS, UCKL1, SCLY, ACAA1, PDE10A, GMPR, MLYCD, PCCB, NOS3, G6PD, PLA2G4A, FCSK, ACSM1, PFKFB3, LDHA, PLA2G2D, IMPDH2, ATIC, CDO1, LTC4S, UGT1A6, GSTO2, ACSL1, ALDH2, DGKI, ALDH3B1, SEPHS1, ALOX15, PPAT, FAH, HK3, POLA2, ODC1, MGST3, ACO2, ENPP7, UPP1, GCLM, GSTK1, UGT1A10, PYGM, METTL6, MMAB, AGPAT4, ALDH9A1, MBOAT7, PTGS2, ALDOB, CA9, MGST2, CYP1B1, ACO1, AKR1C4, GPX5, ENPP1, GGT1, GALK1, ECI2, PFKP, LIPC, GPD2, HAGHL, AOX1, CYP3A7, SPTLC2, ACER1, GCK, ADH4, ALDH5A1, CHDH, OAT, GOT1, PGM1, ADH5, PKLR, POLR3C, CYP2U1, GUK1, POLR3H, GART, ACAT2, POLR3D, PLCB1, POLD3, HCCS, POLD2, OTC, PDE4B, ENTPD1, UGT2B28, SULT1A3, AHCY, LCMT2, PFAS, PIP5K1C, DNMT1, ACP4, P4HA1, LAP3, GCAT, CYB5R3, SDS, PIK3C2G, DHRS4, UGDH, GLUD2, RDH12, ADH1C, CYP4A11, AGL, GK, DPYS, PIK3CB, PDHB, SGMS1, CKMT2, NT5E, ALDH1B1, TAT, PLA2G6, GPX2, PLCB2, ACSL6, TYMP, AK4, MAT2B, SMPD2, NANP, ACADL, FBP1, PDE4D, GSTA3, GBA3, ITPKA, CS, ECHS1, DHRS9, ACHE, PDE6B, UGT1A1, AKR1B10, PHOSPHO1, POLE4, PGM2L1, ASPA, POLR3K, BDH2, COMT, MARS2, PIK3C2B, HMBS, GALT, PLA2G4B, HGD, DBH, URAD, FECH, NEU4, ADH1B, MDH2, PLCG2, PLA2G7, CYP3A5, LPCAT2, IDH2, FADS2, ACY3, FMO5, HYI, TK2, GATM, QPRT, DGUOK, ENTPD6, HK2, UGP2, GALK2, DEGS1, SMPD4, CA14, POLR3GL, SYNJ1, AOC3, PNP, CYP3A4, CMPK2, SGPP1, BLVRA, ADK, AMY1A, ACYP2, MAOA, PKM, TYRP1, SHMT2, SULT1E1, GOT2, SMPD3, TREH, ALAD, GLUL, ALDH1A1, GPD1L, GSS, CYB5R1, ACSS2, APIP, SULT2B1, DLD, PNMT, PAFAH2, TK1, CDA, AMY1C, GPT, CRLS1, AMT, GBE1, PDE8B, PDE3B, PRIM1, MPI, SEPHS2, PTGIS, AOC1, AK2, GNPAT, PAFAH1B2, ACSS1, PCK1, LPCAT3, DNMT3A, AWAT2, ALOX5, ACOT12, FTMT, RRM1, HAL, GALE, GMPPA, POLR2I, POLR2B, ASMT, MINPP1, IMPA1, MTR, CA7, ENTPD4, RDH11, DNMT3B, ACY1, CYP3A43, NEU2, GNPNAT1, GGT6, SI, UGT8, CBR3, NPL, POLR3F, ACER2, UGT2A3, GNPDA2, HMGCS2, NADK, AKR1B1, PLCB4, TPI1, RENBP, ENPP6, ALDH3B2, KHK, PRIM2, CBS, ADCY6, PLCD1, CHIT1, AK5, POLR3G, POLR1C, GPX3, CYP2J2, AGMAT, TXNRD1, INPP4B, ASS1, UGT1A8, HEMK1, BPNT1, UXS1, CEL, PLA2G5, DGKA, LTA4H, ADCY1, ACSL5, HAO2, GSTA4, MGST1, NUDT2, METTL2B, LYPLA1, CHAT, ACP6, UGT2B11, ADCY9, INPP4A, TH, CPT1C, ABAT, HIBCH, PCK2, IMPA2, PI4KA, LPGAT1, ME3, NT5C3A, ANPEP, CMAS, GNMT, ALDH18A1, IDO1, PISD, EPHX2, TXNRD2, LCT, CTPS1, GYS1, MIOX, RETSAT, AMY1B, CPT1B, HK1, ADH7, SGMS2, CYP2A6, GPAT2, ACADS, MGAM, CKMT1B, HADH, ADCY5, UGT2B10, AGXT2, PLA2G3, PIK3CG, GSTA2, PDHA1, HEXA, ARG2, DGKZ, NAGK, NAT1, PMM2, GSTT2, DHDH, PNLIPRP1, SGPL1, CHST13, AK3, APRT, GK2, PIP5K1B, TRDMT1, ADCY7, CYP2F1, PLCB3, CHKA, ADCY3, CYP2A7, UROS, PFKFB4, SULT1A2, PCYT1A, SULT1A4, NPR1, TPMT, IDO2, POLE2, DCTD, AZIN2, CSAD, ACSM2A, GALC, ALOX12, GGT5, FPGT, PLA2G2A, NMNAT3
